Paper: PMC4650257
Gene lists read by software from the paper's tables and supplementary files (Rummagene). Names were converted to human gene symbols, whatever the organism studied; row order is not kept.

Column: mp2015108x1.doc-7-Gene
Caption: Click here for additional data file
Genes (33): ADAMTS13, ARFGAP3, ARHGAP22, BCL2L10, BIRC7, C8orf82, CALR, CFAP53, COMP, DGKH, DNAH8, DNAI7, EHD2, ENPP2, FRS3, GDF11, GUCA1C, HYCC1, IL1R2, KCNH4, KCNQ1, MAN2A2, MMP8, PRKCSH, PRSS23, SERPINA10, SKOR1, SLC25A47, SNX19, THNSL2, UQCR10, ZNF276, ZNF880
